Paper: PMC12748640
Gene lists read by software from the paper's tables and supplementary files (Rummagene). Names were converted to human gene symbols, whatever the organism studied; row order is not kept.

Column: 41467_2025_66691_MOESM1_ESM.pdf-36-Sample
Genes (10): CD9, CDH1, DSP, EPCAM, ERBB2, FASN, MLPH, MYO5B, S100A14, SCD

Column: 41467_2025_66691_MOESM1_ESM.pdf-36-gene
Genes (15): CD9, CDH1, CDX2, EPCAM, ERBB2, ERBB3, FASN, GPRC5A, GPX2, KRT8, MET, MLPH, RNF43, SCD, SOX9

Column: 41467_2025_66691_MOESM1_ESM.pdf-37-Breast
Genes (14): CCDC6, CD9, CDH1, CTTN, DSP, EPCAM, ERBB2, FASN, MLPH, MYO5B, NARS1, S100A14, SCD, TPD52

Column: 41467_2025_66691_MOESM4_ESM.xlsx-Figure_2b-Gene
Genes (95): ACTA2, ACTB, APP, ARPC2, ATP1B1, ATP5F1B, ATP5F1E, B2M, CD63, CD74, CEACAM5, CHCHD2, CLDN4, CLIC1, COL1A1, COL1A2, COL3A1, COL6A3, COX5A, COX6A1, COX7C, CTSD, DEK, EEF1B2, EEF1G, EEF2, EIF4A1, EIF4B, ENO1, EPCAM, FLNA, FN1, FTH1, FTL, FXYD3, GLUL, GNAS, GSTP1, H1-4, HNRNPA3, HNRNPDL, HSP90AA1, HSP90AB1, HSPA1B, HSPA5, HSPA8, HSPB1, HSPD1, HSPE1, IFI27, IFITM3, IGFBP7, ITGB1, ITM2B, KRT18, KRT8, LGALS3BP, LGALS4, MYH9, MYL9, NME2, NONO, NUCLEOLIN, OAZ1, PABPC1, PFN1, PHGR1, PPDPF, PSAP, PTGES3, RAC1, RACK1, RBM3, RHOA, S100A10, S100A11, S100A14, S100A6, SERF2, SPARC, SQSTM1, SRSF3, TAGLN2, TFF3, TGFBI, TIMP1, TMSB4X, TPM1, TPM2, TSPAN8, TXN, UBA52, UBC, UQCRB, VDAC1

Column: 41467_2025_66691_MOESM4_ESM.xlsx-Figure_2h-Gene
Genes (773): A2M, AAMDC, ABCA3, ABCA7, ABCF3, ABHD14A, ABHD4, ACAA1, ACER3, ADAM15, ADCY3, ADI1, AEBP1, AFDN, AGAP2, AGO2, AGPAT2, AGR2, AHCY, AKAP9, AKR1A1, AKT1S1, ALDH16A1, ALG3, ANGPTL4, ANKLE2, ANKRD12, ANKRD28, ANO10, ANTKMT, AP5B1, AP5Z1, APBA2, APBB2, APOBEC3G, APOC1, AQP1, ARF5, ARF6, ARFGEF2, ARHGAP10, ARHGAP4, ARHGAP45, ARHGAP5, ARHGEF10L, ARHGEF3, ARHGEF40, ARID1B, ARID3A, ARID4A, ARID5A, ARID5B, ARNT, ASCL2, ASH2L, ASL, ASMTL, ASNS, ATAD1, ATF6B, ATG12, ATG16L2, ATL2, ATP5PD, ATP5PO, ATP6AP1, ATP6V0D1, AURKAIP1, AVEN, BABAM1, BAD, BAIAP3, BCAM, BCL2L12, BGN, BICDL1, BIN3, BIRC2, BOK, BOLA3, BRD9, BRF1, BRF2, BRK1, BRPF1, BSG, BST2, BTG1, C15orf61, C1QB, C1R, C1S, C1orf216, C2, C20orf204, C2CD2L, C3, C6orf136, CADM4, CALML5, CAMTA2, CAPG, CARS2, CAVIN1, CBLC, CCDC106, CCDC167, CCDC57, CCDC80, CCDC88B, CCL19, CCL2, CCL21, CCM2, CCNB1IP1, CCNE2, CCS, CCT4, CD14, CD320, CD3D, CD4, CD52, CD68, CD74, CD79A, CDH11, CDK5RAP1, CEP250, CERCAM, CERS5, CES2, CFAP36, CFDP1, CGGBP1, CHCHD6, CHD1, CHD6, CHFR, CHST11, CLASRP, CLDN3, CLDN4, CLU, CNN2, COL14A1, COL3A1, COL4A1, COL6A2, COL8A2, COMMD1, COMP, COPS7A, COQ4, CORO1A, CORO1B, CORO2A, CORO7, COX5A, CPNE1, CPSF1, CPVL, CRABP2, CRACDL, CRACR2B, CRELD2, CROCC, CSF1, CSF1R, CSKMT, CTDSPL, CTIF, CTSK, CTU2, CUTC, CUX1, CX3CL1, CXCL10, CXXC5, CYP27A1, DAPK3, DCAF6, DCXR, DDAH1, DDB2, DDIT3, DDRGK1, DDT, DEAF1, DENND10, DENND1A, DEPP1, DERL3, DESI1, DHX16, DLG1, DMAP1, DNAJB2, DNAJC1, DNAJC7, DOCK6, DPH3, DPM2, DPP7, DPP9, DPYSL3, DVL1, DYNC2I2, EBAG9, ECHDC2, ECM1, EEIG1, EFEMP2, EFHD2, EIF1AD, EIF3B, EIF3F, EIF3G, ELN, ELOF1, EMC3, ENPP1, EPHB3, ERAL1, ERI3, ERMP1, ETFB, EVA1B, EXD3, EXOC5, EXOSC1, EXOSC10, EXOSC2, EZH2, FAAH, FADS2, FAH, FAIM2, FAM117A, FAM174C, FAM193B, FAM3A, FAP, FARP1, FARSB, FASN, FBF1, FBLN2, FCER1G, FDPS, FGFR1, FHIP2A, FKBP10, FKBP8, FLNA, FN1, FNBP4, FOXP4, FSTL1, FSTL3, FUOM, FUS, FZD2, GALK1, GANAB, GAR1, GAS6, GATA3, GATC, GBP1, GBP2, GBP3, GBP4, GBP5, GEMIN4, GET3, GLCCI1, GLG1, GMFG, GMPPA, GNAI2, GNAS, GNL2, GPR108, GPRC5A, GPS1, GPSM1, GPX3, GRK3, GSK3A, GSTM3, GYPC, HAGHL, HCFC1R1, HCST, HDAC5, HDAC6, HELZ2, HES1, HLA-B, HLA-DMA, HLA-DMB, HLA-DOA, HLA-DPA1, HLA-DPB1, HLA-DRA, HLA-DRB1, HMGB2, HNRNPUL2, HOOK3, HPS6, HSD17B1, HSPA4, HSPB1, HYI, IDH3G, IDUA, IER5L, IFI27, IFI27L1, IFI44L, IFT25, IGFBP2, IGFBP4, IKZF3, IL10RA, ILKAP, INAFM1, INPP4B, INPP5D, INPP5J, INTS8, ISG15, ISLR, ITGA5, ITGB4, ITGB6, ITSN1, JAG2, JAK1, JAK3, JCHAIN, JMJD6, KAT6B, KATNA1, KCNAB2, KCTD10, KDM4B, KIAA1217, KIF13B, KLF9, KMT2B, KMT2E, KPNB1, KRAS, KRT10, KRT17, KRT8, KRT86, LAMB2, LAMTOR2, LANCL1, LARP1B, LARP7, LCK, LCP1, LGALS1, LIMCH1, LIMK1, LINGO1, LLGL1, LMF1, LMNA, LNPK, LRRC8A, LRWD1, LST1, LTB4R, LTBP3, LTF, LUC7L, LUC7L3, LUM, LYL1, MAGEF1, MAGI1, MAGOHB, MAP1S, MAP3K14, MAP3K6, MAP4K2, MAPK9, MAPKAPK5, MATCAP1, MAVS, MCTS1, MED13L, MED25, MEN1, METTL16, MFAP4, MGMT, MGP, MIB2, MICAL1, MICALL2, MID1IP1, MIF, MIIP, MKNK1, MLST8, MMP9, MORC2, MPND, MPST, MRPL2, MRPL21, MRPL23, MRPL51, MRPL54, MRPS22, MS4A6A, MST1R, MTG2, MTMR12, MUC1, MUCL1, MUS81, MVP, MX2, MYH10, MYL12B, MYL6B, MYL9, MYO1G, MYO9B, MZT2A, NAA10, NANS, NCKAP1L, NCKAP5L, NCOR2, NDRG1, NDUFA1, NDUFA12, NDUFB2, NDUFB3, NDUFB9, NDUFC1, NDUFS1, NDUFV3, NEBL, NEK7, NELFE, NFATC4, NFIC, NHERF2, NICOL1, NINJ1, NIT2, NMRAL1, NOP53, NOPCHAP1, NR1H2, NR4A1, NRP1, NSMCE1, NTMT1, NUP214, NUP93, NXN, OASL, OGFRL1, OPTN, ORC2, OSBPL8, P4HA2, PAF1, PAFAH1B3, PAQR4, PARN, PCCB, PCIF1, PDCD5, PDGFRA, PDGFRB, PER1, PEX11G, PEX14, PGLS, PHF11, PHF13, PHF21A, PHKB, PIGQ, PIH1D1, PILRA, PIM2, PITX1, PKNOX1, PLAC9, PLEKHO2, PLIN2, PLK1, PLK2, PLLP, PLP2, PLPPR2, PLSCR1, PLTP, PLVAP, PLXNA1, PLXND1, PMP22, PNISR, PNMT, PNP, PNPLA6, PODNL1, PODXL, POLR2E, POLR2J, POR, POSTN, PPHLN1, PPIB, PPIH, PPM1G, PPP1R1A, PPP1R1B, PPP1R37, PRKAB1, PRKCSH, PROSER1, PRPF6, PRPSAP1, PRXL2B, PSCA, PSMD4, PSTPIP1, PTGDS, PTOV1, PTP4A3, PTPRC, PTPRJ, PTRH1, PUS3, PWP1, PWWP2B, PXDN, PYURF, QSOX1, R3HDM2, RAB11FIP1, RAB3A, RAB3GAP1, RAB3IL1, RABGAP1L, RALBP1, RALGAPA2, RAMP2, RAP1B, RARS2, RASA2, RASGRP2, RASSF3, RBL1, RBM42, RECQL4, RECQL5, REEP6, RELCH, REX1BD, RGS1, RHOB, RIOK1, RMND1, RNASET2, RND3, RNF135, RNF170, RRAS, RSL1D1, RSRP1, RUVBL1, S100A14, S100A9, SAMM50, SASH1, SAT1, SCAF1, SCD, SCNN1D, SCX, SDHB, SEC14L2, SEC23A, SEMA3B, SEMA4B, SF3B4, SFSWAP, SGTA, SH3BP5L, SIGLEC1, SIGMAR1, SIRAL2, SLC16A2, SLC16A3, SLC25A24, SLC2A1, SLC2A8, SLC33A2, SLC35A2, SLC43A1, SLC49A3, SLC4A5, SLC67A1, SLC8B1, SLC9A8, SLFN13, SLPI, SMCHD1, SMG9, SMYD2, SNAPC3, SNF8, SNRPD3, SNTA1, SNX33, SNX8, SOD3, SOS2, SOX4, SP6, SPAG9, SPARC, SPIN1, SPSB1, SRGN, SRPX2, SRR, SRRT, SRSF1, SRSF5, STAMBP, STAT5A, STK17A, STK4, STMN1, STRN3, STT3A, SUGP1, SURF1, SVIL, SYDE1, SYK, TACC3, TANC2, TARBP1, TAX1BP1, TAX1BP3, TBC1D10A, TBC1D23, TBCA, TBXAS1, TCEA2, TCEA3, TCF25, TDRD3, TESK1, TESMIN, TEX10, TEX2, TFF3, TGFBR2, THBS1, THOC5, THOC6, TIGD5, TIMM29, TIMP1, TJP3, TLE5, TM7SF2, TMBIM6, TMEM101, TMEM123, TMEM14B, TMEM160, TMEM184A, TMEM259, TMEM86A, TMX1, TNC, TNFRSF14, TNFRSF21, TNFRSF4, TNNT1, TOM1L2, TP53I3, TPM2, TRAF5, TRAP1, TRAPPC4, TRIM14, TRIM22, TRIM25, TRIM47, TSPAN33, TSR2, TTC31, TTI1, TXN2, TXNDC17, TXNRD2, TYROBP, UBA52, UBA6, UBAP2L, UBE2W, UBL7, UBR2, UBXN1, UCK1, UFD1, UQCRC1, UXS1, UXT, VARS1, VAV1, VCAM1, VEGFB, VIM, VPS13D, VPS45, VSIR, VWF, WDFY3, WDR13, WDR46, WDR73, WDR74, WIPF1, XAB2, XIAP, XPO6, YIPF4, YTHDC1, ZDHHC12, ZFAND3, ZFP36, ZFPL1, ZFR, ZG16B, ZMAT5, ZMYND19, ZMYND8, ZNF217, ZNF337, ZNF33B, ZNF362, ZNF524, ZNF592, ZNF644, ZNF668, ZNF771, ZNF787, ZNF791, ZNF83, ZNF91, ZNRD2, ZNRF1, ZSWIM8

Column: 41467_2025_66691_MOESM4_ESM.xlsx-Figure_5d-e-f-gene
Genes (8): ACTA2, BCL2, CCNB1, ERBB2, FN1, MKI67, MYBL2, MYL9

Column: 41467_2025_66691_MOESM4_ESM.xlsx-Figure_S6-index
Genes (727): A2M, AAMDC, ABCA3, ABCA7, ABCF3, ABHD14A, ABHD4, ACAA1, ACER3, ADAM15, ADCY3, ADI1, AEBP1, AGAP2, AGO2, AGPAT2, AGR2, AHCY, AKAP9, AKR1A1, AKT1S1, ALDH16A1, ALG3, ANGPTL4, ANKLE2, ANKRD12, ANKRD28, ANO10, AP5Z1, APBA2, APBB2, APOBEC3G, APOC1, AQP1, ARF5, ARF6, ARFGEF2, ARHGAP10, ARHGAP4, ARHGAP45, ARHGAP5, ARHGEF10L, ARHGEF3, ARHGEF40, ARID1B, ARID3A, ARID4A, ARID5A, ARID5B, ARNT, ASCL2, ASH2L, ASL, ASMTL, ATAD1, ATF6B, ATG12, ATG16L2, ATL2, ATP6AP1, ATP6V0D1, AURKAIP1, AVEN, BABAM1, BAD, BAIAP3, BCAM, BCL2L12, BGN, BICDL1, BIN3, BIRC2, BOK, BOLA3, BRD9, BRF1, BRF2, BRK1, BRPF1, BSG, BST2, BTG1, C15orf61, C1QB, C1R, C1S, C1orf216, C2, C2CD2L, C3, C6orf136, CADM4, CALML5, CAMTA2, CAPG, CARS2, CBLC, CCDC106, CCDC167, CCDC57, CCDC80, CCDC88B, CCL19, CCL2, CCL21, CCM2, CCNB1IP1, CCNE2, CCS, CCT4, CD14, CD320, CD3D, CD4, CD52, CD68, CD74, CD79A, CDH11, CDK5RAP1, CEP250, CERCAM, CERS5, CES2, CFAP36, CFDP1, CGGBP1, CHCHD6, CHD1, CHD6, CHFR, CHST11, CLASRP, CLDN3, CLDN4, CLU, CNN2, COL14A1, COL3A1, COL4A1, COL6A2, COL8A2, COMMD1, COMP, COPS7A, COQ4, CORO1A, CORO1B, CORO2A, CORO7, CPNE1, CPSF1, CPVL, CRABP2, CRACDL, CRACR2B, CRELD2, CROCC, CSF1, CSF1R, CTDSPL, CTIF, CTSK, CTU2, CUTC, CUX1, CX3CL1, CXCL10, CXXC5, CYP27A1, DAPK3, DCAF6, DCXR, DDAH1, DDB2, DDIT3, DDRGK1, DDT, DEAF1, DENND1A, DERL3, DESI1, DHX16, DLG1, DMAP1, DNAJB2, DNAJC1, DNAJC7, DOCK6, DPH3, DPM2, DPP7, DPP9, DPYSL3, DVL1, DYNC2I2, EBAG9, ECHDC2, ECM1, EEIG1, EFEMP2, EFHD2, EIF1AD, EIF3B, EIF3G, ELN, ELOF1, EMC3, ENPP1, EPHB3, ERAL1, ERI3, ERMP1, ETFB, EVA1B, EXD3, EXOC5, EXOSC1, EXOSC10, EXOSC2, EZH2, FAAH, FADS2, FAH, FAIM2, FAM117A, FAM193B, FAM3A, FAP, FARP1, FARSB, FASN, FBF1, FBLN2, FCER1G, FDPS, FGFR1, FHIP2A, FKBP10, FKBP8, FLNA, FN1, FNBP4, FOXP4, FSTL1, FSTL3, FUOM, FUS, FZD2, GALK1, GANAB, GAR1, GAS6, GATA3, GATC, GBP1, GBP2, GBP3, GBP4, GBP5, GEMIN4, GLCCI1, GLG1, GMFG, GMPPA, GNAI2, GNL2, GPR108, GPRC5A, GPS1, GPSM1, GPX3, GRK3, GSK3A, GSTM3, GYPC, HAGHL, HCFC1R1, HCST, HDAC5, HDAC6, HELZ2, HES1, HMGB2, HNRNPUL2, HOOK3, HPS6, HSD17B1, HSPA4, HSPB1, HYI, IDH3G, IDUA, IER5L, IFI27, IFI27L1, IFI44L, IFT25, IGFBP2, IGFBP4, IKZF3, IL10RA, ILKAP, INAFM1, INPP4B, INPP5D, INPP5J, INTS8, ISG15, ISLR, ITGA5, ITGB4, ITGB6, ITSN1, JAG2, JAK1, JAK3, JCHAIN, JMJD6, KAT6B, KATNA1, KCNAB2, KCTD10, KDM4B, KIAA1217, KIF13B, KLF9, KMT2B, KMT2E, KPNB1, KRAS, KRT10, KRT17, KRT8, KRT86, LAMB2, LAMTOR2, LANCL1, LARP1B, LARP7, LCK, LCP1, LGALS1, LIMCH1, LIMK1, LINGO1, LLGL1, LMF1, LMNA, LRRC8A, LRWD1, LST1, LTB4R, LTBP3, LTF, LUC7L, LUC7L3, LUM, LYL1, MAGEF1, MAGI1, MAGOHB, MAP1S, MAP3K14, MAP3K6, MAP4K2, MAPK9, MAPKAPK5, MATCAP1, MAVS, MCTS1, MED13L, MED25, MEN1, METTL16, MFAP4, MGMT, MGP, MIB2, MICAL1, MICALL2, MID1IP1, MIF, MIIP, MKNK1, MLST8, MMP9, MORC2, MPND, MPST, MS4A6A, MST1R, MTG2, MTMR12, MUC1, MUCL1, MUS81, MVP, MX2, MYH10, MYL12B, MYL6B, MYL9, MYO1G, MYO9B, NAA10, NANS, NCKAP1L, NCKAP5L, NCOR2, NDRG1, NDUFA1, NDUFA12, NDUFB2, NDUFB3, NDUFB9, NDUFC1, NDUFS1, NDUFV3, NEBL, NEK7, NELFE, NFATC4, NFIC, NHERF2, NICOL1, NINJ1, NIT2, NMRAL1, NOPCHAP1, NR1H2, NR4A1, NRP1, NSMCE1, NTMT1, NUP214, NUP93, NXN, OASL, OGFRL1, OPTN, ORC2, OSBPL8, P4HA2, PAF1, PAFAH1B3, PAQR4, PARN, PCCB, PCIF1, PDCD5, PDGFRA, PDGFRB, PER1, PEX11G, PEX14, PGLS, PHF11, PHF13, PHF21A, PHKB, PIGQ, PIH1D1, PILRA, PIM2, PITX1, PKNOX1, PLAC9, PLEKHO2, PLIN2, PLK1, PLK2, PLLP, PLP2, PLPPR2, PLSCR1, PLTP, PLVAP, PLXNA1, PLXND1, PMP22, PNISR, PNMT, PNP, PNPLA6, PODNL1, PODXL, POLR2E, POR, POSTN, PPHLN1, PPIB, PPIH, PPM1G, PPP1R1A, PPP1R1B, PPP1R37, PRKAB1, PRKCSH, PROSER1, PRPF6, PRPSAP1, PSCA, PSMD4, PSTPIP1, PTGDS, PTOV1, PTP4A3, PTPRC, PTPRJ, PTRH1, PUS3, PWP1, PWWP2B, PXDN, PYURF, QSOX1, R3HDM2, RAB11FIP1, RAB3A, RAB3GAP1, RAB3IL1, RABGAP1L, RALBP1, RALGAPA2, RAMP2, RARS2, RASA2, RASGRP2, RASSF3, RBL1, RBM42, RECQL4, RECQL5, REEP6, RGS1, RHOB, RIOK1, RMND1, RNASET2, RND3, RNF135, RNF170, RRAS, RSL1D1, RSRP1, RUVBL1, S100A14, S100A9, SAMM50, SASH1, SAT1, SCAF1, SCD, SCNN1D, SCX, SDHB, SEC14L2, SEC23A, SEMA3B, SEMA4B, SF3B4, SFSWAP, SGTA, SH3BP5L, SIGLEC1, SIGMAR1, SIRAL2, SLC16A2, SLC16A3, SLC25A24, SLC2A1, SLC2A8, SLC33A2, SLC35A2, SLC43A1, SLC4A5, SLC67A1, SLC8B1, SLC9A8, SLFN13, SLPI, SMCHD1, SMG9, SMYD2, SNAPC3, SNF8, SNRPD3, SNTA1, SNX33, SNX8, SOD3, SOS2, SOX4, SP6, SPAG9, SPARC, SPIN1, SPSB1, SRGN, SRPX2, SRR, SRRT, SRSF1, SRSF5, STAMBP, STAT5A, STK17A, STK4, STMN1, STRN3, STT3A, SUGP1, SURF1, SVIL, SYDE1, SYK, TACC3, TANC2, TARBP1, TAX1BP1, TAX1BP3, TBC1D10A, TBC1D23, TBXAS1, TCEA2, TCEA3, TCF25, TDRD3, TESK1, TESMIN, TEX10, TEX2, TFF3, TGFBR2, THBS1, THOC5, THOC6, TIGD5, TIMP1, TJP3, TM7SF2, TMBIM6, TMEM101, TMEM123, TMEM14B, TMEM160, TMEM184A, TMEM259, TMEM86A, TMX1, TNC, TNFRSF14, TNFRSF21, TNFRSF4, TNNT1, TOM1L2, TP53I3, TPM2, TRAF5, TRAP1, TRAPPC4, TRIM14, TRIM22, TRIM25, TRIM47, TSPAN33, TSR2, TTC31, TTI1, TXN2, TXNDC17, TXNRD2, TYROBP, UBA52, UBA6, UBAP2L, UBE2W, UBL7, UBR2, UBXN1, UCK1, UQCRC1, UXS1, UXT, VARS1, VAV1, VCAM1, VEGFB, VIM, VPS13D, VPS45, VWF, WDFY3, WDR13, WDR46, WDR73, WDR74, WIPF1, XAB2, XIAP, XPO6, YIPF4, YTHDC1, ZDHHC12, ZFAND3, ZFP36, ZFPL1, ZFR, ZG16B, ZMAT5, ZMYND19, ZMYND8, ZNF217, ZNF337, ZNF33B, ZNF362, ZNF524, ZNF592, ZNF644, ZNF668, ZNF771, ZNF787, ZNF791, ZNF83, ZNRF1, ZSWIM8

Column: 41467_2025_66691_MOESM4_ESM.xlsx-Figure_S7-gene
Genes (251): A2M, ACTA2, ACTB, ACTG2, ADAM9, ADGRE5, AKT1, ANPEP, ANXA1, APOC1, APOE, AQP1, AREG, ARID1A, ARPC3, ARPC5, BACE2, C1QB, C1QC, C1R, C1S, C6orf132, CAVIN1, CCDC6, CCL15, CCL19, CCL20, CCL21, CCNB2, CD14, CD163, CD276, CD37, CD44, CD47, CD68, CD74, CD9, CD93, CDC42EP1, CDH1, CDK1, CDK12, CDK4, CDK6, CDKN1A, CDKN1B, CDX1, CDX2, CEACAM1, CENPF, CFB, CLDN4, CNN1, COL5A2, CORO1A, COTL1, COXFA4L3, CRISPLD2, CSF1, CSF1R, CTNNB1, CTSB, CTSD, CTSK, CTSL, CTSS, CTTN, CXCL11, CXCL12, CXCL13, CXCL14, CXCL2, CXCL3, CXCL5, CXCL9, CXCR4, DAPK3, DCN, DERL3, DNTTIP1, DSC2, DSP, DST, EIF4EBP1, ELF3, ENAH, ENTPD1, EPCAM, ERBB2, ERBB3, FASN, FBLIM1, FBLN1, FCER1G, FCGR3A, FKBP11, FLNB, FN1, FOS, G0S2, GJB2, GPRC5A, GPX2, HES4, HIF1A, HMGA1, HOOK2, ICAM1, ID1, ID2, IDO1, IFIT3, IFITM3, IFNAR1, IGFBP7, IL1B, IL1R1, IL22RA1, IL2RG, IL4R, IL6, IRF1, IRF3, IRF8, ISG15, ITGAX, ITM2C, JAK1, JCHAIN, JUN, JUNB, JUP, KARS1, KCNMA1, KLF5, KMT2C, KRT8, LAMP1, LAMP2, LARS1, LGALSL, LIF, LTB, LUM, LY6E, LYZ, MALL, MDM2, MET, MKI67, MLPH, MMP1, MMP12, MMP2, MMP9, MX1, MYD88, MYLK, MYO5B, MZB1, NARS1, NCEH1, NOSIP, NOTCH3, NPDC1, NPM3, NT5E, OCIAD2, PCLAF, PCOLCE, PDGFRA, PDGFRB, PECAM1, PIGR, PLEK, PLVAP, POSTN, PPARG, PRDX4, PSMB10, PTEN, PTGDS, PTPRC, PTRHD1, RB1, RGS5, RNF43, RUNX1, S100A14, S100A4, S100A8, S100A9, SCD, SDC1, SDC4, SEC11C, SEMA3C, SERPINB9, SFRP4, SH3YL1, SLC25A37, SMAD3, SMAP2, SMS, SOCS3, SOX9, SPARC, SPI1, SPON2, SQLE, SRPK1, SSR4, STAT1, STAT2, STAT3, STAT5B, STAT6, STC1, STMN1, SVIL, SYK, TC2N, TCF7, TCIM, TFF3, TGFB1, THY1, TMC5, TMEM147, TMPRSS2, TOMM7, TOP2A, TP53, TPD52, TRAF4, TRIB1, TUBA1B, TUBA4A, TXLNA, TYROBP, UBE2C, USP53, VCAN, VEGFA, VOPP1, VWF, WARS1, XBP1, ZEB2, ZNF562
